Paper: PMC9978639
Gene lists read by software from the paper's tables and supplementary files (Rummagene). Names were converted to human gene symbols, whatever the organism studied; row order is not kept.

Column: mmc12.xlsx-Sheet1-Gene_name
Caption: in 48 h timepoint only are shown in blue. See also Tables S10 and **S11**  Table S11. Gawriyski et al. - Jouhilahti et al. (2016) overlap related to Figure 3Overlap between sequencing results for LEUTX overexpression in Jouhilahti et al. (2016) [8] and STRT results produced in this paper
Genes (199): ARL4D CA2 SCNM1 M6PR MRPL40 RPS27L MRPL18 ZMYM5 ANP32E ATP6V0E1 MSH2 LMNA MRPL22 DPPA3 SELENOW VPREB3 MRPL54 ASRGL1 ALAD CD63 RAB38 SUMF2 MRPL53 PLIN3 HDAC1 NSF TMEM92 NDUFAB1 DHRS7B SNRPD1 ARF1 SCP2 NDUFB3 DDX50 SAT1 PMAIP1 TNNT1 RPL6 WFDC2 BBX NUCB2 LRRC42 APOA2 ZDHHC12 MAD2L1 CREM CLIC1 DCTN5 SDCBP NQO1 LBH GOT1 PFDN2 AZGP1 ASH2L PHYHD1 AMHR2 VMO1 CTH TMEM179B ANXA4 RABGGTB ORC6 CPLX3 RAB25 CA4 NDUFA1 SRP14 LGALS1 PTAFR ZNF557 TIMM17A HPF1 BLVRB SPTSSA LSM6 SGK1 UBE2L3 TCN2 RBM8A SNAPC5 PNPLA3 SERPINF1 NODAL MRPL28 CDKN3 CST1 CALCOCO2 UQCR10 H2AZ1 GNPNAT1 CD59 CIB1 LEUTX JPT1 PDLIM7 RAB7A RALA SRR PPA2 MRPL48 MLLT11 EFCAB11 MYL6 PSMC2 UGT3A1 HSPB1 GNG2 PPIC POC5 OSTF1 CIAO2B GPR160 LAMTOR2 NUSAP1 HMGN4 COX16 CIMAP3 ZMAT5 NNAT GABARAPL1 UROD DCTN3 NEU1 THRB ZNF593 UBC PDCD6IP ZNF106 TRIM6 CBR3 SAE1 ATP5F1E GLUD1 COPZ1 CETN3 NDUFV2 HAAO S100A13 ECHDC1 PLIN2 CXADR TSLIG1 AP2M1 PPFIBP1 CDK2AP2 YPEL5 CTSB COMMD1 VCP MDH2 NOP10 SH3BGRL3 EIF1AD CPVL MTFP1 CD200 GALT SLC19A3 PHACTR2 ATP6V1E1 BBS7 RTKN SELENBP1 STX8 UBE2T GMPPA SEC23B AHSA1 CLK1 CD52 GALM COX7A2 YWHAZ MCTS1 CYSTM1 APTX IER3 KIFC1 AKR1C3 MED8 DEPTOR SERTAD1 MYL12A MGST2 NPEPPS RANGRF GCHFR B2M TRMT11 IFITM3 CRABP2 PAM16 ANXA5 POLR2G ARPC3 NFU1 RHOC MRPS17

Column: mmc2.xlsx-ProteomicsResults-PreyName
Caption: name are significantly enriched in the interactome (FDR < 0.05). See also Figure S2, **Table S1**  Table S1. Proteomics results related to Figure 1Statistically and contaminant filtered SAINTexpress (BFDR < 0.05) output list.txt files, combining both AP-MS and BioID data (labeled: Detection) for LEUTX, LEUTX 9aaTAD mutant, and K57A mutant. These files were used to perform interactome and enrichment analysis
Genes (103): CBX2 FLI1 EMSY DCAF7 SATB2 RBBP5 PHF10 ZEB1 MORC4 XRCC6 GATD1 ZZZ3 SATB1 RBL1 PCGF1 RB1 ACACB NCOR2 VPS72 RAD21 ZEB2 POGZ BCL9 RREB1 NCOA2 TAF5L PBRM1 RBM11 ZMYM4 BCL7A TFDP1 XRCC1 NFIA ATAD5 KDM6A TFE3 ASH2L ELF2 BMI1 SRCAP ZMYM2 BPTF PRR12 POLH EPC1 SMC1A ARID2 EHMT2 PCGF6 ATRX NCOA3 LEUTX CIC NFRKB FOXK1 LRIF1 ZFHX3 LIN9 KDM2B LIN54 HOMEZ PHC3 INO80 TADA3 FBRS BAP1 E2F6 TRIM24 EP400 KAT2A EHMT1 TRPS1 MITF PHF12 LEMD3 ZHX2 RBM28 DMAP1 EP300 SALL1 RBM33 KMT2D MEF2D CHD8 NFIC NFIB ZFHX4 KAT2B KMT2A CHD7 PCGF5 ZHX1 SALL2 NR2C1 BRD7 LIN37 DPF1 NR2C2 SGF29 NIPBL NCOR1 WIZ SMC3

Column: mmc4.xlsx-Sheet1-Gene_ID
Caption: S1 for complete results and Table S2 for CORUM Complex enrichment analysis results. See **Table S3**  Table S3. Expression of Protein-protein interactions in embryonic data related to Figure 1Expression values of identified protein-protein interactions in cleavage stage embryo transcriptomics dataset [3]. 129 identified preys were found expressed in at least one timepoint between 2-cell and morulae stages [3]
Genes (129): DCAF7 ZNF148 ARID4B SALL2 ZMYM4 BCL9 SEC16A VPS72 ZNF281 MEF2D XRCC6 ZFHX3 RREB1 EHMT1 ZNF512 WIZ LIN37 ZMYM2 LIN54 ZHX1 SALL1 BPTF KAT2A CHD7 BAP1 XRCC1 TAF5L NFRKB PAXIP1 TRIM33 FBRS CBX2 NCOR2 NIPBL NCOA2 MORC4 MGA MITF ZNF608 NR2C2 YY1 PCGF6 ATXN1L EHMT2 DPF1 PCGF1 SMARCD2 ZFHX4 DST MYBL2 L3MBTL2 ARID1A RBBP5 TADA3 E2F6 BCKDHA ARID5B TADA2A TCF7L2 RBM33 BCL7A ZZZ3 PBRM1 TFDP1 BMI1 GATAD1 POLH SMARCA2 POGZ RB1 EP400 SATB1 AKAP8L LIG3 SMC3 NR2C1 ATXN1 ACTR6 PHF10 PHC3 ARID2 KAT2B RPA3 ZHX2 LEMD3 RBM28 SRCAP NCOR1 RPA2 PCGF5 INO80 ZNF462 ZNF644 ASH2L PHF12 LIN9 NCOA3 RAD21 ZCCHC8 NFIC RBL1 ARID3A SATB2 EPC1 TRIM24 RBM11 DMAP1 SMC1A BRD7 ZEB1 KDM6A YTHDF3 SETD1A ZNF609 KDM2B HIVEP1 TFE3 ZNF217 ZKSCAN4 CHD8 FLI1 ATRX EP300 ARID1B FOXK1 SMARCA5 ATAD5 CREBBP ELF2

Column: mmc11.xlsx-STRT_DEGene_Foldchanges-Gene
Caption: are differentially expressed in 48 h timepoint only are shown in blue. See also **Tables S10**  Table S10. STRT DE Gene FoldChanges tabled per timepoint related to Figure 3Log2FoldChanges for each detected differentially expressed gene listed in each timepoint
Genes (1039): NECAP2 LMAN1 DCTN5 SNU13 TIMM17A LRRC14 B2M TKT ASIC2 APLP2 HTR1A TRMT10A RPL39L SQSTM1 RHBDF2 CMBL ASH2L CUZD1 CEP104 UBASH3B KHDRBS2 PSAT1 GPR50 NDUFB6 CPLX3 CENPW ACADSB LITAF SGK1 CDKN3 JOSD2 LRRC2 TSC22D3 GRHL1 THRB CAB39L NPEPPS POU5F1B CIMAP3 CCDC124 ERCC3 RPL6 GABPB1 ANXA6 PMVK CNMD FITM2 HDAC1 PFN2 IFTAP GALK1 CISD1 STMN3 CRYBA4 ACTA2 SAR1B CYB5D2 TIMP1 HLA-DQB1 TLE2 PPP1R14B NLGN4X IMPDH1 APOA2 SPCS3 PFKP SLC29A1 CDCA7L ERP29 MGST3 MID1 ATP5MC2 TIPRL SLC19A3 EIF4A1 ANKRD10 KIF17 PLIN3 TUBB3 TRIM6 SERPINE2 TCN2 CLK1 NRSN2 ECI2 SLC38A2 DTL IMPDH2 PPP2R2B GPBAR1 TSPO TMSB15A MRPL40 WASHC3 NSG1 TMBIM6 DCTN3 TRAPPC2L RPS27L TULP1 TUBA1A TSPAN3 COX7C FLNB AIF1L TMEM50B CEP63 APELA GNB3 JPT1 MAL2 MGST2 NANOGP8 PSMD8 EXOSC9 PRR19 CUL2 ENO3 GRTP1 CLU SH3BGRL3 SFRP2 RBPMS HEY2 NIP7 OTX2 HSPA1B MED8 COX7B SLC25A4 CHRNB1 HIGD2A TMEM266 CD59 NARF UGT3A1 H2AZ1 TMED9 SLIRP ANP32B KIFAP3 NDUFAF1 TUBG1 HLA-DRB5 SNX6 RPS4X GPX3 CAP2 TBC1D10A TSPAN9 PGBD4 RPL37 LGALS1 PAM MCTS1 MRPL28 SYNGR1 TUBB2A ATRX PTCHD1 USP3 ZEB1 GNPNAT1 SERPINB9 EFCAB11 RPS21 PDK2 HSD17B14 CHCHD6 ATP5MJ PKM PPP1R11 TRPM3 PLSCR1 TMEM52 CHMP5 IQGAP2 PAFAH1B3 AIP WDFY1 POLR2G TCEAL8 UBE2I TSTD1 POLR2K LAMP2 NDUFA8 MPI FYTTD1 PRR13 TLL2 RFESD CHODL BRIX1 KLC3 KLHL4 SIX6 NMRAL1 USP5 ATP5MK ASRGL1 FBP1 TMEM106C SNCA PGAM2 PHYHD1 OAT PHC1 VMO1 TIMM10 GTF2A2 SPP1 WFDC2 CYREN RAB3C EMD PCP4L1 TNNT1 FTL PHGDH RHOH PDCL3 GULP1 TRIM54 NDUFAF3 ZNF487 ZHX2 LHPP ID1 GGCT CCDC43 MSH2 PEF1 SIKE1 TMSB4X HSD17B4 DHCR7 BBS7 SIGIRR POC5 CCNDBP1 NDUFAB1 HSBP1 ALDH6A1 BEX2 REEP6 MB ACBD6 LGALS3BP LEFTY2 SIT1 TIPE1 MRPL54 COPZ1 AASS NCR3 SLC35F2 TUBA4A CCDC28B CRABP2 SDCCAG8 EIF2B3 PRDX2 HAAO PFKL KCTD15 SHFL RAB6A ATP5F1C PCOLCE SERPINE1 C12orf57 TMEM11 BID NDUFA1 TMEM177 ZMYND8 FOLR1 DYNLRB1 CUTA CD63 ARL4D RHEB RHOC PTMA CDC26 PRXL2A ACP3 SULT1A4 ARPC5 HTATIP2 CAPG APOC1 PPA2 UBE2L6 GPR160 MRPL24 ELOC UBC PNMT ZSCAN10 MAGED1 PUM3 UQCRC2 RPP21 THY1 CTSL PRAP1 COQ10B NPM3 RAB34 EFEMP1 DDA1 IFT43 KLK10 TFPT GNAS MAGED4B COPG1 MPP2 CLDN6 ACYP1 ATP1A2 ATOX1 CFAP95 CPPED1 GABARAPL1 NMRK2 SAE1 CD177 RAB38 MIF PIP4P2 UCP2 SEC22A ETV4 TUBB2B PHACTR2 SCG5 CARHSP1 MRPL48 ZNF593 FXYD5 GNG4 ZNHIT3 RPL38 UBXN4 DHRS3 VMA12 EDEM2 BLVRB RILPL2 SHMT2 SPRYD7 MYL6B IPO5 PTPN5 YWHAB AIF1 MRPS34 SLC75A1 PPIB HAPLN3 RARRES2 SLC7A3 MOCS2 CD52 LGMN GSTO1 EEF1G YIF1B CRABP1 AKR1C3 PIPOX RABGAP1L ADM GSTT1 PMAIP1 SSBP2 SYNPO2 ACTC1 SPIN2A GSN CYCS NXPE3 HK1 CYB5A NDUFA9 IMP4 MDH2 SERTAD1 CST1 TSEN15 DNAJB1 FAM229B S100A13 NEFM RHOT1 METTL26 PPFIBP1 LMNB1 FAH DLL3 KGD4 RTL8B STAT2 CLDN10 MYL6 C11orf71 IFITM3 SNRNP27 SLC25A11 RPL28 HSPB1 HK2 SERPINA5 CNTNAP2 CYB5B C15orf61 CXCL14 HAX1 TMEM38B FABP7 PLIN2 MRPL27 GGH UQCC3 CLIC1 TUBA1B SREK1 NUDT16 MT-ND2 ALDH3A2 NKIRAS1 RPL14 VSNL1 ADCK5 LAMTOR5 SLC66A3 HSD17B7 RGS3 NRN1L TRAPPC6B CCBE1 EEF1AKMT1 SAPCD1 GNG2 ACAT2 CSDE1 FEZ1 TROAP CLMP SRSF12 TNNT2 SCGB3A2 TXNDC16 SCAMP2 RAD51C MGST1 NME3 ZMAT5 CRYM PDE6D ZNF106 MYL12A POLD4 COL4A6 MAP1LC3C CHRFAM7A STX8 S100A4 STOM DDX50 STEAP3 RGS17 RAB25 TSG101 AZGP1 SRR ACOT7 ZNF518B EHD1 GCHFR FAM174C GOLT1A ARCN1 GSTP1 CALU PSMC2 ANXA3 PRKAR1B RNGTT PEX2 GNG3 FLII PLS3 CLPP PTN PTGR1 TMEM192 BPHL MSMO1 PYGM SPTSSA SELENOH PPP2R1A GRM3 BUB3 MFAP2 POLD2 ANXA5 PCBP4 PFDN5 HINT1 FAM114A2 EGFL7 NDUFB2 SVBP NHS FKBP11 KLHL7 BAMBI PRODH PRDX4 LRRC42 C1GALT1 SEC22B TSPAN2 SKA2 CRY1 NDUFS5 C2orf80 FNDC7 CD82 TAGLN TMEM53 NDFIP2 MELK ISYNA1 ZNF304 FOXH1 THYN1 ZDHHC12 PAM16 PRDX6 COX16 DOK5 MRPL16 MCUR1 FDFT1 RNF24 PERP SDHB RBM3 GPSM2 PPIC LPCAT3 NEDD9 SYNGR2 SLC68A1 BBX PRUNE2 FANCF CST4 PSMG4 SDC4 UMAD1 MLPH APOBEC3F NDRG2 CXADR TRIP10 GAPDH NNAT AIPL1 NDUFB11 ME1 APRT MLLT11 SERINC2 LMO3 TMEM125 KRT19 NEK2 POP4 GALT HSPA1A OLFM1 PLOD1 CTNNA2 TNNI1 TGIF1 TRAP1 FGF19 SELENOW MRPL18 COXFA4 ID3 SALL2 MRPL22 C11orf52 SPEF2 CFAP53 RTKN TIMM8A DRAP1 PTAFR CTSB TMEM120A SAT1 CHCHD10 ARF1 SLC25A5 AP1S2 PRDM14 MRPS17 MAP1B SLC1A1 WLS HPF1 DNAJC4 S100A10 AHSA1 PAK1 UBXN1 PFDN2 TRMT11 ANP32E NSL1 CYP2S1 CD302 NEK3 GLUD1 RPL12 GSTA1 VPS25 ERBB2 EEF2KMT ALX1 CIAO2B SUMF2 BMP4 EFEMP2 NSF TRIM14 TMED1 ATP6AP2 GAP43 HES1 CNGA1 GTF2H5 NUSAP1 SRP14 YWHAZ LSM6 EMP3 RAB33A SMPDL3B HIF1A TMEM179B RBM8A SPATS2L MAGED2 IFIT5 ATP5MC1 RPL36AL ZDHHC22 F11R KRTCAP3 ACLY SNRPD1 CRIP3 CBR3 GALM LY6G6D GRB7 CETN3 PSMD12 EIF1AD NDN EPHA1 FGF13 AP1M2 ABHD10 ACTG1 PCK2 GEMIN6 ZFYVE21 LCK CAMKMT ETFB UPP1 LIG1 CA2 ACTB REEP5 TRIB2 TMEM63A SRI ALAD SCNN1A PSMB8 ATP6V0E1 CALCA COL5A2 ATP6V1F HARS1 CALN1 TXNRD2 OSBPL6 PAQR5 CCNY MDH1 C22orf15 RAB7A DNAJC15 CNRIP1 PPM1N CLDN19 KDF1 SIRT2 KPNA1 RABIF SMIM14 TMEM92 SLC26A6 VDAC2 PSAP ASAP3 POLR3G CCDC32 LBH CSTB CRX CALCOCO2 ARFGAP1 PHPT1 ETFRF1 STK3 MFSD2A DONSON PARD6A USP44 BCKDK C18orf32 ZNF101 SULF1 GET1 APTX TSLIG1 VPS36 GPC3 COMMD1 LARP7 SLC25A6 OLFML3 AAMDC HMGN4 PAK1IP1 CCDC167 TOP1 SNRPN TSPAN6 CFAP36 CD320 C1QBP OPTC TFDP2 GDPD2 VCP RTN1 CLDN4 LEUTX VAMP8 ELF3 IDE RAMP2 CTSK KLK11 PGAM1 DHRS7B COX6C RALA HYPK ACO2 TALDO1 GALNT16 UQCRH ANXA9 COQ8A XTBD1 FGFR4 SEC14L2 IFITM2 NFU1 AMHR2 KHK GOT1 HYAL1 ADAT1 ANXA7 SLC35A5 DHX8 TMED4 PIERCE2 MYADM H3-3B ORC6 DMKN SURF6 GMPPA PNPLA3 DDX6 OAZ2 ANGPTL2 SELENBP1 CDK2AP2 NUCB2 CIB1 CLDND1 NPM1 SLC25A48 ATP6V1A DEPTOR SNRNP35 DMAC2 MCCC1 UBE2L3 YPEL5 CREM TAGLN2 UROD RBX1 CPVL NEU1 GPI ANXA4 DUSP6 KIFC1 ZCCHC12 KLF6 YJU2 CTH CKS1B MICOS13 TRIB3 RPS5 PYY SBDS FHL2 GRAMD1C DBNDD2 TP53I11 SLC3A2 NQO1 GMPS NGFR FRA10AC1 ZNF770 UTP11 ALPL MTFP1 NODAL UGP2 LDB2 CYB5R2 PDLIM7 COPS7A CYB561 CHST9 ARRB1 HNRNPC CD164 BPGM GRAMD2A DPPA3 MRPL53 SLC2A8 RANGRF SCAMP3 BRINP1 SERPINF1 PLTP CDIP1 MRGPRF KCNIP2 ANKRD1 NOP10 TIMM13 SPINT2 ESD SLC7A8 BEX5 TSPAN7 RGS10 GNG10 ZNF57 PEBP1 PLPP2 RNF170 PLAU MKNK1 CYSTM1 ATG4A SERTAD3 PIGP CA4 FBXO48 RGS16 UBE2T AP2M1 MCF2L NEFL LETM2 IDO1 RIPOR2 HMMR RAB4A OSTF1 TAC3 PDCD6IP CAPN1 STK26 ZNF280A VIM UQCR10 SDCBP IDH3A TCEAL9 KIF1A RGS5 SPINK2 WDR76 DAP3 GGT1 HSPB8 COX17 NDUFB3 ZNF557 ITGA5 SCP2 SSU72 AHSP GM2A ATP5F1E KDELR1 CRIPTO KRT8 STARD3 SCNM1 MAD2L1 TAPBP SEMA6A TARS1 RPS29 NREP NANS RABGGTB HEBP1 TUBB6 NTS ACY1 DNMT3L CD200 NRP2 SLC35F6 BCKDHA RPAP2 ENO1 SCG3 P4HA1 HPS1 TMEM88 TCEAL3 PGGHG ECHDC1 PYCR1 SPARC ACTA1 ATP6V1E1 LAMTOR2 SCML1 MPV17L2 ATP2B1 NPY1R LBX2 HLA-DRB1 RPL36A IER3 EPSTI1 M6PR MED7 MYC RPL3 BST2 NDUFV2 PLD3 CTSV ANXA2 SLC25A14 FERMT2 PRSS35 LMNA SNAPC5 PRPSAP1 LEFTY1 S100A16 SULT1A3 PIERCE1 PBK COX7A2 COMMD4 POLR3K PTS PLAAT3 HAS3 GPM6B PRKAR1A NOB1 RRP7A TMEM242 H2BC9 SETD7 FAM204A PLK1 IAH1 UQCRB ASNS MAPK10 ASS1 EPB41L5 WDSUB1 STARD4 SEC23B ARPC3 VPREB3 ZMYM5 CNN2 CD9
